Paper: PMC3857062
Source: Rummagene, which extracts columns of genes from supplementary tables. Genes are given as human symbols even where the study used another organism, and not in the table's order.

Column: pharmaceutics-03-00865.nxml--Unnamed_0
Caption: (Hansen's disease), and M. avium complex. A summary of the interactions is presented in **Table 2**  Summary of interactions of rifamycines with enzyme systems and/or foodRIFAbsorption:Fat mealAntacidsOATPMetabolism:CYP1A2CYP2B6CYP2C8CYP2C9CYP2J2CYP3A4UGT1A1Excretion:P-gp
Genes (8): CYP1A2, CYP2B6, CYP2C8, CYP2C9, CYP2J2, CYP3A4, SLCO1A2, UGT1A1
